Gene lists read by software from the paper's tables and supplementary files (Rummagene). Names were converted to human gene symbols, whatever the organism studied; row order is not kept.

Genes (13): ACTA2, ALDH1A1, AXIN2, CD24, CD44, CDH1, CDH2, CXCL12, GAPDH, IL6, NANOG, SOX2, TNFRSF11B
Column: 41420_2024_2151_MOESM2_ESM.pdf-0-Primers

Paper: PMC11344809
